Paper: PMC2367586
Gene lists read by software from the paper's tables and supplementary files (Rummagene). Names were converted to human gene symbols, whatever the organism studied; row order is not kept.

Column: 1753-6561-1-S1-S88.nxml--Expression_Trait
Caption: chromosome 5, 4 showed evidence of linkage at a LOD score > 2 to **1**  Expression traits with linkage to SNPs on Chromosomes 5 and 22LRAPSAR1BTCOF1GRK6DDX17
Genes (5): DDX17 ERAP2 GRK6 SAR1B TCOF1
